Gene lists read by software from the paper's tables and supplementary files (Rummagene). Names were converted to human gene symbols, whatever the organism studied; row order is not kept.

Genes (68): FAM178B, PPP1CB, TNNT3, MCF2L2, PM20D1, FYN, SPATA6, DSCAM, TMEM175, PITPNM2, PON2, LACTB, ZEB1, ACTN1, GPR25, ZNF583, MAPKAP1, ZC3H7B, MAD1L1, SPON2, TMEM163, MAPKBP1, PIWIL2, ARHGAP27, FBRSL1, POM121L2, IPO5, INPP5F, INPP5A, KTN1, SEC24A, INPP4A, IL6, TLX1, GCH1, GPNMB, ART4, ZNF589, CPLX1, CSRNP3, MAPT, THNSL2, LCT, AGO2, PTPRN2, ZFYVE28, VAMP4, AGAP1, IGSF9B, GAK, GRID2IP, MFN1, CCSER1, TEKT4, PILRB, PDCD6IP, DEFB123, ZNF853, MGAT5, ARMH1, KCNK10, MACIR, SNCA, SLC26A9, ELOVL7, CCDC117, KCNIP4, DIPK1A
Column: jamaneurol-e205257-s007.xlsx-Frontal_cortex-ID
Caption: eTable 6  Click here for additional data file

Genes (6): NUP42, ZRANB3, PCGF3, NEK1, GALC, CTSB
Column: jamaneurol-e205257.nxml--Gene
Caption: not significant, while the exon-level P value is significant. These genes are summarized in **Table 2**  Splicing ResultsExonZRANB3PCGF3NEK1NUPL2GALCCTSB

Genes (20): RGS2, NUP42, PCGF3, IRS4, DCAF7, RNF2, GPNMB, CBL, FBF1, CDC37, MARK2, EGFR, WDR6, GRB2, CTSB, NCBP1, RAB29, CD38, CSNK2A1, SH3KBP1
Column: jamaneurol-e205257-s008.xlsx-Sheet1-Unnamed_2
Caption: eTable 7  Click here for additional data file

Genes (83): TRMT61B, KASH5, SPPL2A, PM20D1, EME2, RPAP1, MPI, PRSS36, TMEM219, NPIPB7, CAMLG, PROM2, LAT, NDUFV3, STX1B, MACO1, DRG2, TMEM50A, SYBU, KAT8, RAB29, CCDC18, KLHL7, SLC41A1, CTSB, NCKIPSD, NUP42, MYO15A, BIN3, SPTSSB, RHCE, PPIP5K2, OXTR, KCNIP3, TMEM163, P4HTM, LSM7, TEX14, MIX23, JMJD7, SUCNR1, TMED5, ZCWPW1, VAMP4, EIF3C, KCNMB3, LACTB, ITGA8, HLA-DQA2, ZNF667, HSD3B7, PILRB, NUCKS1, PCGF2, WDR6, MYLK2, CD38, RAD9A, RERE, GPNMB, MFSD6, METTL13, NUBP2, CAB39L, AREL1, TMEM17, C8orf58, STX4, TEAD2, PPP1CB, GALC, ABCG4, MRPL43, AMPD3, ZSCAN31, SH2B1, CHRNB1, PGS1, ARHGAP22, SPPL2B, HIP1R, PDLIM2, SFXN3
Column: jamaneurol-e205257-s003.xlsx-supplementary_table_1_all_signi-Unnamed_2
Caption: eTable 2  Click here for additional data file

Paper: PMC7851759
